Paper: PMC4254931
Gene lists read by software from the paper's tables and supplementary files (Rummagene). Names were converted to human gene symbols, whatever the organism studied; row order is not kept.

Column: pone.0114085.s002.doc-0-Gene_Symbol
Caption: recent publication on the molecular pathophysiology of lipid droplet formation [17] is given in **Table S2**  List of steatotic genes based on [17] . (DOC)  Click here for additional data file
Genes (171): ABCA1 ABHD5 ACAT1 ACAT2 ACLY ACSL1 ACSL3 AGPAT1 AGPAT2 AGPAT3 AGPAT5 AGPS AHR AKT1 AKT2 ANGPTL4 ANXA2 ANXA5 ANXA6 APOB APOE ARFGAP1 ARG1 ATG5 ATG7 CAV1 CAV2 CCL2 CCR2 CD36 CEBPA CES1 CIDEC CNR1 COL4A4 COL4A6 CPT2 CREB3L3 CRP CXCL2 CXCL8 DERL1 DGAT1 DGAT2 DNAAF1 DYNC1H1 DYNC1I1 DYNC2H1 DYNLL1 ELOVL2 ELOVL3 ELOVL5 ELOVL6 ERLIN1 ERLIN2 FABP1 FABP6 FABP7 FADS1 FADS2 FAF2 FAS FGF21 FITM1 FITM2 FLOT1 FOXA2 FOXO1 GK GLUD1 GNPAT GOT1 GPAM GPAT2 GPAT3 GPLD1 GPT HILPDA HNF4A IL10 IL17A IL18 IL1A IL6 INSIG1 INSIG2 IRS1 IRS2 KRT18 LAMA1 LCAT LDLR LIPE LPL MAP1LC3B MAPK1 MAPK8 MAPK9 MGLL MLXIPL NAPA NCEH1 NFKB1 NOS2 NR1H3 NR1H4 NR1I2 NR5A2 NSF PKLR PLIN1 PLIN2 PLIN3 PLIN4 PLIN5 PNPLA2 PNPLA3 PPARA PPARD PPARG PRKAA1 PRKAA2 PRKAB1 PRKAB2 PRKAG1 PRKAG2 PRKAG3 PRKD1 PTEN PTGER2 RAB18 RAB32 RAB5A RELA RHEB ROCK1 ROCK2 RPS6KB1 RXRA RXRB RXRG SCAP SCD SERPINE1 SLC27A2 SLC27A5 SLC2A1 SNAP23 SNCG SOCS1 SOCS2 SOCS3 SPTLC1 SREBF1 STAT3 STX5 TGFB1 TGFB2 TIMP1 TLR4 TNF TSC1 TSC2 TXN TXN2 UGCG USP20 USP33 VAMP4 VIM VTI1B
